Source: Rummagene, which extracts columns of genes from supplementary tables. Genes are given as human symbols even where the study used another organism, and not in the table's order.

Genes (8): PDE2A, AKR1B10, GSTA1, AKR1C3, AKR1C2, MAOB, CBR1, CA2
Column: jgo-15-04-1409-supplementary.pdf-2-Gene_name

Paper: PMC11399845
